Gene lists read by software from the paper's tables and supplementary files (Rummagene). Names were converted to human gene symbols, whatever the organism studied; row order is not kept.

Genes (1928): CD68, RPS18, NTS, MAN1C1, MDK, GOLM1, LRATD2, TBC1D9, PARK7, CDKN1C, TMOD2, LRRFIP1, RNASE1, LSM8, RPL14, GLO1, RERE, RNF144B, TCN2, PTHLH, NPR1, GSDMD, STXBP6, NUDT16, SNTB2, SOX4, IQCJ-SCHIP1, RPS17, GCA, PODXL, ITGA9, GPX3, INSIG1, RPL12, OTC, APOD, ST6GAL1, EIF3B, ZNF160, UBXN1, NHLRC3, PER1, NEDD9, CD58, GJA5, CCDC102B, GIMAP7, DNASE1L3, SERPINE1, BST2, PRICKLE1, LIMA1, POGZ, WFS1, GOLPH3, RPL24, OLFM1, SGCE, PNP, ADAM10, INPP1, SSR4, ARID1B, PDK4, LXN, ZFAND2A, CRTAC1, KLF2, PLAC9, SHROOM4, GPIHBP1, ABRACL, PTPRM, EIF5A, FNBP1, EFCAB14, ZFP36, FTL, ATP11C, NOLC1, SOCS3, NES, ISG15, IFNGR1, CCDC141, PLK2, RUNX1T1, CD55, RARS1, SRM, NDUFB10, RBP7, ANKRD11, DNAJB4, IFT25, SEMA3A, RBM33, CDH13, SLC27A3, DYNC1H1, TMEM204, NDRG2, ST3GAL1, FER, PXN, FHL1, MMRN2, ADAMTS9, EEF1B2, WASHC5, MAP4, RBM3, MT-CO3, ACTG1, ELN, MAST4, CFAP97, UBC, HDAC7, TMEM245, NCOA3, LAYN, NTN4, NCOA4, NHERF2, NDUFA2, JAK1, BAX, TMTC1, SERPINE2, SORBS2, SPHK1, BRI3, SNX3, NPM1, H3-3A, MAN1A1, ABL2, ELF2, HP, NCK1, MRTFB, PDE7B, SEC11A, SRGN, NPC2, TOMM20, KPNA2, IARS2, STX7, TCIM, S1PR1, HSD17B12, SPTAN1, ADGRF5, MIS18BP1, ART4, NIPBL, GART, ATF3, UBE2L6, KMT2A, OCIAD2, TSN, GJA4, GPM6A, CYCS, TLL1, RPS23, BPTF, SLC39A14, RBMS3, TXN, ECM1, EPOR, PDLIM1, PLVAP, PHLDA1, PIK3R1, AKR1C2, ATP5MC2, AHI1, NR2F2, PCDH1, HID1, GRAMD1A, HIP1, CCL14, MEST, EBPL, PLEKHO1, TPM1, ARHGEF15, CSNK1D, SSBP3, GTF2I, POMP, TOMM7, MFSD6, PCBP1, FGB, BTG1, STARD9, REL, TMT1A, ADM, CRYL1, ASRGL1, TCTN3, SPAAR, ETS2, ZCCHC24, MYADM, PDGFD, IGFBP6, DSE, DMTN, PHACTR2, RELN, RPS6KA2, CDC42BPB, REV3L, CAVIN2, ACSM3, UBA2, SMG1, SYPL1, REV1, PLPP3, SYNGR2, FOSL2, FLNC, SRSF7, PPM1H, DDX21, DNAJB1, BMX, TSHZ2, CMKLR1, CDKN1A, IL32, COL8A1, FERMT2, RIPOR2, MARCKS, ILF2, TEAD1, HIBCH, PLAAT4, ABLIM1, LTBP1, S100A10, RBM39, LYPLA1, TMEM106C, TM9SF3, RPS4X, ZMYND8, ARHGDIB, YES1, MAP1LC3A, UPP1, RPL38, DUSP1, RNF115, BTN3A2, RDH10, SMTN, EVA1C, ABCG1, HPS4, ZNF302, DDX5, MYO1E, ARFGAP3, CYTH1, SBF2, BZW1, METTL26, EFNB2, UQCRH, OXA1L, TPST2, ARAP2, SH3TC1, APOH, CHST12, NFE2L1, NFIB, TMX4, PLP2, FLOT2, IL6, MANSC1, CHORDC1, GLIPR2, ADGRG6, ADAM15, APOE, CD81, MEF2A, ZNHIT1, RELL1, GALNT15, LPIN2, NET1, PRXL2A, C1orf21, HSP90AA1, CYBA, ESYT2, IRAK3, HSPB1, IFI44L, APPL1, JUNB, MT-ND2, LPAR6, ENTREP1, HEXB, MRPS34, CALCRL, CSGALNACT1, MAP4K4, ZFP36L1, ARID5A, TBC1D4, HLA-DPB1, CTNNB1, PARP4, CLIC1, EHMT1, RPS3A, SPRY1, RBP4, HIF1A, FOXN3, TIMP3, MEGF6, GRK5, CLEC14A, CDKN2C, SERPINA1, CALCOCO1, AOPEP, ATP5MG, LUC7L, FCHSD2, LTC4S, MGAT4A, TCF4, LATS2, RBPMS, GALNT18, DBI, TMEM123, LRRC8A, BLMH, OTUD4, ZNF708, FCGRT, DTWD1, GLT8D2, GATA6, ID1, TSPAN13, RPS27A, APOL6, FZD6, FKBP1A, USP12, DPP4, PIK3C2A, P4HB, POLR2A, FCN3, ACER3, HEBP1, TMEM259, ITPR2, MRPL17, FLT1, CCN1, CHPT1, ARFGEF1, DCAF5, IRF2BP2, RIN2, RALA, BCAP29, PTMA, EIF5B, ADAMTS1, SKI, MPZL2, VAV3, FUNDC2, CEMIP2, LIFR, FBLIM1, COL18A1, SELENOF, SQSTM1, DAAM1, TSPAN4, ZNF462, TTR, AP2M1, SPTBN1, CSTB, ID2, MYO1C, AZI2, TPT1, PTGES3, GNAS, RFK, SYT11, STC1, TGM2, VDAC3, MAGI1, PHLDB2, LMCD1, SLC20A1, FGG, IFI6, A2M, MYOF, EIF4B, FBXO21, WBP1L, ITGA5, PFN1, NOSTRIN, IGFBP3, TNFAIP3, MIDN, ROBO4, LMO2, ZBTB38, FAM3C, HSPA5, HEG1, ALDH1A2, DOCK8, ANKS1A, AKAP12, CAPZA2, CD93, ARGLU1, RIPOR1, TRIOBP, PTRH2, FBXL7, AKAP19, NOTCH4, LAPTM4B, ELMO1, NR5A2, PREX2, FAM120B, C1QA, BAIAP2, IL7, PCSK5, RASSF9, MID1, RSL24D1, MDFIC, DOCK5, USP7, DGKE, SAR1A, EEIG1, TSPAN2, CHMP4B, PURA, VTN, LRRFIP2, DIXDC1, TTC19, LRRC32, JAG1, PSMD6, ACTN4, SLPI, RSPO3, EPB41L3, APLNR, CBLB, SLFN5, ATP5MC3, EMP3, TMEM47, SIDT2, SERF2, FCN2, CYB5R3, ATP6V1C1, CST3, SCN3B, CCN2, PTPRE, SMAD1, SNX5, QSOX1, HSPA1A, CMTM3, MAML2, STK17A, CCNI, GATA2, SEC11C, LRBA, IFT57, BET1, RBP1, MCTP1, CALM1, AKR1C3, FGFR1, MATN2, ECHDC2, RPS27L, CCDC12, CPD, PRKX, LIMS1, DNAJA1, DPYSL3, PIR, SERPINB1, SH3BGRL3, POP5, ALPL, MET, CLU, COL6A2, BMPER, LPCAT2, SHC1, ATP6V0C, TBC1D1, TBX1, FTH1, F5, SELENOW, PRSS23, CD4, NOVA2, MT2A, CCDC85B, ITPRIP, MDN1, LMNA, ANKRD50, EFNA1, HS3ST1, LAP3, APOA2, ADIPOR2, TUBB6, RHOJ, RHOC, GRB10, HNRNPDL, NBPF15, LAMC1, MKNK2, MICAL2, LRIG3, CAMK1D, SEMA3G, CFH, CAVIN1, APOC3, SERTAD1, PDIA6, AKR1A1, RPL37, IL3RA, HSP90AB1, EEA1, ARHGEF12, IER2, LAMTOR1, PLSCR4, FBN1, MAF, TAP2, CCL5, SERPINB9, RPLP0, APOLD1, SNRPG, VWA1, NDUFA1, PARVB, HSPH1, SNX17, AAK1, RAB5C, MT-ND4L, ISG20, CELF2, SULF1, RPL36, EDN1, ASS1, PLAAT3, F2R, SEMA3F, RPL41, TRIM56, CD200, SLC10A6, TJP1, SEMA3D, SLC25A37, LGALS1, PIKFYVE, HERC1, HNRNPD, RAB27A, RPL32, ADAM19, ITGA10, CAMK2D, ABLIM3, MT-CO2, ANXA4, MT1G, EMP1, CKB, RPS15A, CLDN11, CLEC1A, CHIC2, EVL, DBN1, NDUFA8, FLRT2, SIPA1, STX2, APOL1, HIPK2, LIPA, MCC, DSTN, SEMA6A, NFIA, COL5A1, MAT2A, AFAP1L2, IFITM1, NNMT, BORCS7, TC2N, CTSB, SPARCL1, TES, MT1M, IQGAP1, MT-CO1, RBBP4, MGST2, CCL23, TM4SF18, MAPK7, EIF3K, ADGRG1, TIAM1, TSPAN3, RPL19, NEBL, RPS21, EIF1, RPS29, EVI5, PLEC, ANKRD10, CXCL3, PSMB6, NFKBIZ, TMCC3, SEC14L1, ALDH6A1, GNA14, HNRNPM, FEZ2, ZNF521, RENBP, CD2AP, PDLIM4, PAIP2, C2CD2, SMAP2, YBX1, CHD9, HYAL2, EFNB1, FILIP1, TSC22D3, FBLN2, PHC2, WDR37, TSC22D1, MAPRE2, TMSB4X, ECE1, WWP1, RAB20, DLL1, CREG1, MRRF, HMGN3, VAMP5, GOPC, PTX3, DOCK4, LYVE1, SKIL, CCL2, HMGB1, BAG3, DDX3Y, SEC61B, GOLGA4, BOD1L1, CALCOCO2, A4GALT, ETV6, MICAL3, PPP1R14A, IL1R1, CNN3, GAS6, FSCN1, PIK3C2G, RHOA, RNF149, AP3D1, MAP1B, TACC2, CLEC4M, TSPAN7, LMBR1, PICALM, LY96, SRSF5, REEP3, NME2, SYNPO, RSL1D1, DST, SKP1, PNRC1, DOCK1, DIAPH1, SERINC5, HPRT1, MTLN, APOB, P3H2, NAMPT, LENG8, GSTK1, PPFIBP1, ARL4A, CAST, ENPP2, PHYKPL, RASGEF1B, RPL21, RPL29, TGFBR3, ABCA9, STK38L, MCL1, PLCXD3, SERPINB6, TMEM242, PREX1, VSIR, NFKB2, BTN3A3, THBD, EDNRB, CLEC2B, ANKRD28, HECW2, EFEMP1, PRMT1, PFKFB3, LRRC1, SEC63, FILIP1L, C1R, OSBPL5, LUC7L3, TMEM109, BHMT2, KLF4, MYCBP2, NR2F1, SRP14, CCNH, JAG2, VEGFA, CTHRC1, GPR146, RPL26, RPL3, SAT1, BDP1, CRIP2, VIM, NUAK1, HSP90B1, FAF1, GUCY1A1, AZIN1, F8, RPL10A, UBE2H, HSPA6, SLC8A1, BLOC1S1, SRPX, CD59, MCAM, NACA, PRDX6, RAPH1, JCAD, GBP4, PDCD4, HLA-DMA, ETF1, RAI14, SWAP70, RPL4, YWHAQ, KIF13A, BEX3, PAK2, MXD4, MECP2, APP, ADD3, HLA-B, PERP, MRPS6, G3BP2, CYYR1, ITGA6, LGALS3BP, XAF1, SDF2L1, RPLP1, HCFC1R1, SESN3, MYCT1, PDE4D, TMEM37, GSN, GFUS, PITPNC1, CDC16, GATA4, CRK, MGAT1, ICAM1, MRPS25, NFATC2, KCTD12, COX6A1, FXYD6, IGFBP5, CCDC47, CLEC4G, CETP, SERINC1, STON2, MYC, TM4SF1, NPY1R, PHB2, SOX7, GNA11, ITPRID2, RPS7, XBP1, FCGR2B, GBP1, GCLM, EML3, MSN, SLC38A2, DLC1, SLCO2B1, FARP1, GADD45B, MRPL18, RAB11FIP1, CHSY1, GALNT1, FGL2, EPHX1, SYNJ2, HNRNPH2, SH3BP5, TMEM50A, GARRE1, YWHAZ, DDX42, MYL6, SEPTIN9, GIMAP1, NRIP1, SULF2, GNB4, LDB2, CCDC50, HSPA1B, SAP30BP, GYPC, DHX36, TXNIP, RAB6B, NPDC1, HNRNPA1, DIPK2B, SLC9A9, COLEC12, MCUB, EPAS1, MS4A6A, EIF3G, CLTA, CCL4L2, UACA, VAMP8, ELOC, CEP85L, VEGFC, ATP1A1, GIMAP4, PLTP, TSPAN5, APBB2, COTL1, SFT2D2, THBS1, CEP57, RPS16, REEP1, ANKRD36C, LAMTOR4, NENF, PRKAR1A, ASXL2, DUSP6, GLS, LAMA4, TSPAN18, ZBTB16, FOS, EHD2, AQP1, MRC1, TCP1, WARS1, DLL4, DAB2, DLGAP2, SYNM, DDIT4, SAMHD1, SPARC, EIF3A, RASIP1, UQCR10, ITGAV, GLIS3, MMRN1, PTGS1, ANXA5, ANXA1, RPL34, AKR1C1, PRRC2C, SUN2, LRCH1, NOP53, SLC40A1, TGFBR2, CSF3, SEC61A1, THSD7A, PTPN12, RPL22, CD46, STIP1, SLC12A2, S100A6, VPS35L, CRBN, KCNN3, ANXA6, CCL21, SMAD6, GNG5, ETFRF1, SLC25A6, RARRES2, PRCP, MYH9, ASAH1, RB1CC1, PDE8A, LHX6, RPS3, PPP4R2, WNT2, MTUS1, CASP4, CLDN5, RPL18A, RPS5, MT-CYB, LARP1, SAT2, RNF130, ATOX1, GLUL, HRCT1, RPS9, DEPP1, FDFT1, MYO15B, CLDND1, SNX8, TNFRSF11A, PDGFB, RFTN1, IL13RA1, TMEM255B, RBKS, PPP2R2B, COXFA4, STAB1, RALGAPA2, ERRFI1, BGN, HLA-DRB1, SMIM14, KIF1C, PMP22, POSTN, SNX6, COBLL1, DSP, ANPEP, CXCL2, RPL27A, LAMB1, RAB31, HSPA2, HYAL1, ARL6IP4, CALD1, IQCK, ABCG2, ARHGEF3, CLIC2, EIF4G3, DUSP11, DAPK1, GTF2H5, KLHL4, ANXA3, YBX3, PKHD1L1, MT-ATP6, SPATS2L, ASPH, RAB11A, ATP5F1B, ITGA1, MGP, MFAP2, IGF1R, RPS15, OIT3, RPL23, PRKD3, PTGS2, SIVA1, EIF4A2, CNDP2, SARNP, PACSIN2, SLC2A3, GLRB, MYRIP, FGA, SOCS2, SNX2, HSPE1, EEF1D, HSPG2, STXBP1, CANX, RAB3C, MGMT, RAB13, CLEC3B, RSRP1, TUT4, CSRP2, FOXP1, GNG11, SELE, RNMT, H2AZ1, RPL17, PTPRB, ZNF385D, MIF, FLNB, NID1, ACVRL1, PDCD6IP, UBA52, MEIS2, CHRDL1, VCAM1, HLA-DQA1, IRF1, CDH11, C11orf96, PLXDC2, ICAM2, HMCN1, CALM2, FOXC1, LAMA5, ACKR5, WASL, SGK1, BEST1, PLCB4, PGRMC1, KITLG, FRY, PROCR, TUBA1A, PGM5, RCAN1, ELF1, SELENON, SLC3A2, CD34, OTUB1, CTSA, SP110, SC5D, RAC1, KMT2E, RDX, LDLR, FAM107A, ZNF224, JUP, PPIC, CNST, PDE2A, KIAA1671, BCCIP, CARHSP1, PGM2, RPS19, PCSK7, NUDT4, HLA-DRA, PPP1R9A, CYP2E1, TNFRSF12A, ARPC5L, AFF1, CCL4, CASKIN2, SLC7A8, ST3GAL4, SAV1, CADPS2, TNFRSF14, NDRG4, TXNDC17, MT1X, DHCR24, ARL6IP5, NR4A2, AKAP13, PECAM1, DYNLL1, TLE1, USP13, CYBRD1, CACYBP, IL4R, JUND, FXR1, S100A11, GSTA1, PLS3, EPS8, AMIGO2, COL15A1, HES4, PXDC1, VPS13A, BCR, S100A13, IGFBP2, AHNAK, ALDH1A1, FAM167B, FEZ1, NFAT5, GAS7, ADCY4, PCBP2, PRKAR1B, SLC41A3, HLA-A, APOA1, FOSL1, APLP2, FUT8, CXCL8, PDLIM5, NCOA7, PCDH17, TSPO, RACK1, ERICH1, LGALS9, OSMR, TNFAIP2, PLAUR, ACP5, HPCAL1, PTPRC, MRPL33, CAV2, PKN3, PLAC8, MPP1, LYNX1, SEM1, LEPR, PLCE1, COL12A1, VMO1, GASK1B, ENTPD1, DOCK9, ITM2A, NARF, RAPGEF3, C1QC, KALRN, CXXC5, MS4A4A, NDUFS8, RPS24, DDR2, DENND4C, DEK, ANKH, FN1, CD82, ALB, CLEC1B, HBEGF, RPS11, HIP1R, SELENOT, SDCBP, AKAP9, EPHA4, RPL6, CDC42EP3, RPS28, RPL30, UQCR11, RPL18, BCAM, IFRD1, C1QTNF1, PSMA7, S100A8, RALB, REXO2, SMYD2, MBNL1, KDR, LAPTM5, MBOAT1, PCMTD1, CHST15, EIF3M, APH1B, GPX4, ORM1, COL3A1, TP53BP1, EMP2, ACACB, ST6GALNAC1, ADGRL4, CPE, GLG1, TMPO, WDR43, NDUFB2, DNAJB6, ATN1, NLRP1, RPS12, ME2, BHLHE40, SBDS, CD151, ZBED11, DNTTIP2, ECSCR, FOXP2, F2RL3, LIMCH1, KRT18, DDX6, ABHD2, TNFRSF1A, TUBA1C, SH3BGRL2, SELENOP, ADAMTS4, MAPK1, AMBP, TMSB10, SLCO2A1, XIAP, CD320, IFITM3, CSNK1A1, AHDC1, BMPR2, PLA1A, MT-ATP8, SOX17, TRIM22, MYH10, MYO5C, TNRC6B, ARL6IP1, CHP1, RPL8, BTF3, IER3, PTPRK, MGLL, LTA4H, FAM174B, CD36, CEBPD, MARCKSL1, NUDC, HSPA8, CBX5, RASGRP3, POLR2L, MRO, DENND5A, SELP, HINT1, STAB2, EIF4A1, SULT1A1, PTGDS, BCL7C, RPS27, LGALS3, CDC42EP4, MPST, TPRKB, SYNE1, DKK3, CXCL16, ARL4D, PRDX5, STX12, FZD4, HSPD1, ZBTB20, CRHBP, SRRM2, GPRC5C, OAZ2, CX3CL1, LDHA, RPL11, TINAGL1, UBB, AP2A2, RPL28, TNFRSF1B, PKN1, CCDC3, SCGB3A1, NFKBIA, CLSTN3, FABP4, GAS2L1, OAZ1, CRIP1, NYNRIN, SLC38A1, ANGEL2, NRGN, RNF7, ST6GALNAC3, ARHGAP31, LDLRAD3, IFITM2, CLIC4, AHR, RGCC, DUSP5, PAPSS2, MAFF, ENOSF1, FGD5, RPS26, ACKR1, UGP2, MTCH2, EEF1G, MMP2, PIK3R3, TLNRD1, CCDC80, CWC25, TULP4, ZFP36L2, CAPZA1, TAMALIN, STMN1, KIDINS220, CD40, GUSB, CTSC, TYROBP, HLA-C, CFP, SOD2, PPARG, PNPLA2, CSRNP1, HIF3A, IKBIP, HIGD2A, RPL7, PTPN14, CTSD, PCGF2, COPB1, CUTA, C1QB, PRPSAP1, EGFL7, ASAP1, LGMN, GABBR1, TMEM59, TUBB4B, ID3, MAP3K6, MPP7, HERPUD1, ZYX, SRGAP3, SLIRP, MINDY2, CABIN1, RAMP2, COL4A2, TLE5, CYC1, CALU, FAM107B, C12orf57, RAPGEF4, AR, PLIN5, RO60, ATP1B3, EPB41L2, TMEM120A, CALR, TMEM88, FGFR1OP2, CPLANE1, NRP2, TIMP1, PSMB8, ST8SIA6, ATP5F1E, PDLIM7, NUPR1, SDC4, NOP16, SELENOH, LTBP4, ACTB, HDGFL3, UCP2, ITM2B, FLT4, DDX60L, NECAP2, TMED5, LIMS2, MAP3K11, PLIN2, RASA4, AFAP1, MT-ND4, CCT6A, CTSH, KLF6, WASF2, NDRG1, GPCPD1, CDC42EP1, DCXR, FLNA, NDUFS5, CAVIN3, NPL, ATP2B1, RECK, GOLIM4, RPL35A, MT-ND1, RARB, CFL1, RPL13, ATXN3, SHANK3, CD14, TF, SET, MAP3K1, PKP4, VCL, RPS14, KRT10, PON2, IGFBP7, ATP13A3, MT1E, HLA-DRB5, ENDOD1, C7, LCN6, TP53I11, PLOD2, WNK1, CTBP2, CNKSR3, ARL15, CPNE2, LYST, NUP98, BACE2, NFATC1, ASH1L, PTMS, MICOS13, LY6E, CTSL, SPTLC2, HSPA12B, BRD3, ADAM9, CDH23, KDM6B, RPS4Y1, ISYNA1, CTNNAL1, GNG12, POM121, SYNE2, CSRP1, RRBP1, GABARAPL2, TSPAN14, PTTG1IP, PSMB10, TMOD1, GBA2, ANXA2, FABP5, RGS16, LRRC8C, SYBU, EIF3F, EHD3, RCSD1, PSME2, TRAM2, CHRM3, ENG, ANGPT2, CYP1B1, H3-3B, PPP6R3, PRELP, IFI27, RRAS, GSTO1, SCNN1B, ARPC3, VWF, KBTBD11, HERC2, RPL9, PEAK1, FNIP2, RNF213, HMOX1, CFLAR, STOM, PALM, TLN1, RPL37A, TM6SF1, MPC1, JUN, IGF1, GMFG, PLCB3, HLA-DPA1, LTBR, TRIB1, PDLIM3, SELENBP1, EMCN, ADH1B, APOC1, AHCTF1, RHOB, BCL2L1, ADAMTS6, LHFPL2, RAN, INSR, OAS1, COX17, CARD8, RPS8, GOLGB1, DENND1A, ZEB2, CGNL1, RPL23A, GOSR2, IL33, ROBO3, B3GNT5, PRDX2, MT-ND3, RTN4, GJA1, MALL, YWHAH, TTN, PGLS, PLAT, HEY1, CCT4, LUZP1, EGR1, NKTR, MYO10, NR4A1, AP1S2, SERBP1, PI16, PPA1, SPSB1, PTPRG, PSMB9, ALDH2, PELI2, RBM48, TRMT9B, ABI3BP, RNF19A, SLC6A6, GOLGA7, UBE2E1, MYSM1, BSDC1, RARRES1, SEPTIN6, AQP3, OAF, SH3GLB1, SOX18, COL4A1, PDPN, ACKR2, DUSP23, RGL1, FAU, SNRPD1, FAM241A, LAPTM4A, TBC1D8, NXPE3, SNRPB, SELENOM, PNISR, RPS13, MTG1, EIF1AX, SLC25A29, AKR1B1, RPL10, MAP1LC3B, SETBP1, DAP, ARF6, SRPRA, BBX, NPEPPS, PALMD, AP2S1, IGFBP4, ITGB4, NUDT14, KLF8, OSTF1, PDGFA, CCND1, RAB8B, CAPN2, SPTLC1, PTP4A3, LHFPL6, SYAP1, LDHB, ARHGAP29, CCDC68, BTG2, CTTNBP2NL, ARIH2, CFAP36, NOS3, ANKRD55, RPS2, TLR4, TBPL1, TACC1, RPS25, SP100, SNRK, TNXB, CITED4, ADAMTS5, ACKR3, KLF7, BIRC3, MMP28, KLF10, PLPP1, RPSA, CAV1, PPP1R15A, MSRB3, MT-ND6, RAMP3, TXNRD1, TUBA1B, PDE4B, IFI27L2, UBE2N, TAGLN, PPP3CC, EBF1, SETX, GADD45A, SSTR1, RBM8A, RPL31, PXDN, RPS6, CREB5, INSIG2, NMNAT2, AIF1L, BNIP3L, INPP5K, IFI16, ATP8B1, NRP1, C6orf141, MYL9, POF1B, RILPL2, S100A16, BTAF1, CHCHD2, GFOD1, CCDC69, NDUFS7, DCHS1, CASK, HES1, ANKAR, BAZ1A, KLF9, PVALB, RPL5, RUSC2, FMOD, RPL36AL, NQO1, TEK, CXCL12, ARID5B, STAT6, TRAPPC8, CD47, MTSS1, CDC25B, LYPD2, TFF3, PPDPF, CRIM1, SNCG, BCL6B, SLC4A7, UTRN, ITPR1, CHCHD10, LMBRD1, TFPI2, TMBIM4, LITAF, CTSZ, PLCB1, TRIB2, WWTR1, CADM3, KCNIP4, FKBP5, SNX29, ADIRF, JAM2, ANP32B, CD9, DGKZ, FLOT1, COX5B, ALDH3A2, INMT, MECOM, PTGIS, PKIG, TFPI, DAD1, PPP1R2, BTNL9, VAMP2, TNFRSF10D, TANC1, DLG1, PARD6G, PROX1, TTC28, TMEM43, MEF2C, GABARAPL1, NAA38, GPRC5B, BCL3, ECHS1, FXYD5, TFF2, CD74, ESAM, PDE1A, GIMAP5, HLA-DQB1, MT-ND5, MIER1, PINK1, TPP1, TNS2, SCARB2, ZNF467, FSTL3, OGT, TDRP, S100A4, TAGLN2, COPG1, FOSB, SSB, CMIP, PPIB, SNRPC
Column: 41467_2022_34606_MOESM9_ESM.xlsx-Sheet1-Supplementary_Data_7_Differentially_expressed_genes_of_the_clusters_identified_from_2_664_liver_endothelial_cells
Caption: cholangiocytes was undetectable in PBC livers (Fig. 2c, d and Supplementary Tables 6 and **7**)  Supplementary Data 7

Genes (1856): DEMA1, GPRIN3, RGS6, ATP5PF, F10, GATA6, CPXM1, IER3, RAD23A, NFKB1, CYBA, CALM1, ETS1, MAP1B, TACC2, PPM1G, ZNF503, CSDE1, ESAM, SBDS, LRP1, NICOL1, PIN1, RELB, ANKRD28, SYPL1, RCSD1, DKK3, MMP24OS, PKM, TYROBP, MAP3K20, HEXA, ZNF641, COBLL1, COL6A3, RBBP6, HEBP2, DCN, MOB3B, IGFBP6, MYO10, HACD1, SNX7, TPM2, RPS12, NGRN, DNAJB6, MYH11, FAM53C, HSPD1, RPS20, MYOM1, NGFR, MXI1, SEMA5A, RASGRP2, ZNF141, C1orf54, PTPN11, PLOD2, CAP2, SNRPN, ATP1B1, NDRG2, SAT1, KLF2, MATN2, MAP4, PRKAR1A, TMEM35B, C11orf96, CASP4, HSPA5, SPTBN1, PARP14, SCN3A, MRPL34, COLEC11, PACSIN2, DDIT3, ANAPC15, RARRES2, PPP2R5A, COX6B1, BAG1, DNAJB4, KLF4, ITGA1, STK17A, SYNE1, MYLK, GAS1, CSDC2, AURKAIP1, TMEM204, TMEM258, CD99, NRGN, SRRM1, NEURL1B, PDE3A, CENPW, DYNLT1, C12orf57, HLA-DQB1, SLC30A1, FILIP1, MRC2, INPP4B, MXRA5, HADHA, MGP, ANAPC16, LRRC32, THY1, ARL4D, RTF2, FBLN5, C12orf75, ABCA1, ROBO3, HLA-DQA1, GBP1, SPINT2, ARPC5, PMP22, RPS26, CD248, DAAM1, GNL3, SERTAD1, IAH1, MPZL1, LDAF1, MFAP2, COXFA4, CLMN, KCNMB1, LSP1, RANBP3L, TANC1, ASXL1, GPRC5A, COX17, TACC1, DDX46, TNFRSF10B, HSP90AA1, PDLIM3, PPP1R15A, GMFG, PCF11, PLA2G5, CIMAP1B, RELN, HNRNPLL, CALU, PLN, DCBLD2, ANGPTL1, DYNC1I1, KIAA1191, NDUFC1, HIPK2, PARK7, LGALS3, RPL26, CALM2, KIAA0232, NPR3, FGG, ATP5MC3, CARMIL1, WWP2, IFNGR2, PPIA, PDGFA, TPST1, SLC43A3, COL6A1, CISD3, RANBP2, FXYD1, RNF10, NPTN, FABP3, SVEP1, YWHAH, MEDAG, ADAMTS4, SMIM3, SERPINF1, SOAT1, NONO, IGF1, MCUB, BASP1, PRRX1, PPIB, FNDC3B, ZFP36L2, ITGA7, CPM, CACNB2, ANP32B, WEE1, WDR1, PDLIM7, PICALM, ARIH1, DTX3, IL32, RHOA, ZBTB38, UBE2D3, SVIL, TMSB10, ADAMTS5, LAMA2, DMD, TIMM17B, EMD, MT1A, ARHGAP1, COX6A1, H2AJ, FGB, DOCK11, FAAP20, HSPA1A, RBP1, ACTG1, AZIN1, KDM6B, PLIN2, WASF2, CHMP5, SLC25A3, NUP58, PTMS, RASL11A, NRP1, GADD45B, MFGE8, CLASP2, NAXE, GPR20, FJX1, SRPX2, IMMT, CSF1, RPL34, ASB2, DENND4A, ARL6IP1, BTN3A2, CYBRD1, SLC3A2, DSE, ANKRD29, HLA-C, ILK, ARHGAP29, PXDC1, ANKRD10, APOL6, HEYL, EFR3A, SPATS2L, PPP2R2B, COX7C, ATP5F1C, HLA-DRA, GPX3, HSPA8, C1QB, CXCL1, STUB1, CAV2, RCN2, MAP7D3, RPL30, GRIP2, FIS1, TRIB2, SEM1, NID1, THBS1, CFL2, RAMP1, EIF1B, SEMA3C, GLI3, ABR, C1orf21, TTLL7, ABCA8, LY6E, SERPING1, ITGA8, DHRS7, SPEG, CDK11B, ARC, FBXO32, DYNC1LI2, NUCB1, TBC1D1, PHLDB1, IGFBP5, HAAO, CRTC3, RAB20, DCTN3, SIPA1L1, ELOC, TCF4, PRDX4, NEXN, COL5A2, DUSP1, PDCL3, RGCC, PLAT, EIF5, CALM3, CNTN4, SLC19A2, CPT1A, EIF3D, HINT1, ITGA3, PABIR1, PLAUR, EPHX1, S100A11, CFH, NTF3, MGST1, CYB5R3, TENT5A, COL5A1, SIL1, RARRES1, S100A6, TFPI2, ATP1B3, NAP1L4, RALBP1, PLEKHA5, TUBA1B, PDE1A, RAB8B, NAMPT, FNIP2, ZYX, CDC42BPA, IGFBP4, PLOD1, RBM42, TRPV2, SEMA6D, FARP1, PPIP5K2, HP, CCL5, MPRIP, SEC61G, CTSA, MYO1C, CDKN1A, PHACTR4, DNAJB1, KCNJ8, MLF1, MYO1E, ARL3, ODC1, VPS29, IGF2BP2, TNFAIP2, ADD1, APOD, DHRS3, MMP2, CFB, FRMD6, ITPR1, NFAT5, MT1E, RAB13, SLC22A3, GUK1, CCND3, NDUFS1, REEP1, CAMK2G, KPNA4, HEXB, NR4A1, ITGA5, BRD3, H4C3, ARHGDIB, NDUFS7, HOPX, CLMP, FXYD6, PSMB8, COX5A, HACD4, SH3BP5, CYLD, SOCS2, NME4, LRRC17, CORO1B, FAM180A, ATF3, APOC1, AHR, SCAF11, EEF1G, SMNDC1, PDE5A, COL4A2, ATP5MK, UBC, NOTCH3, SLMAP, YBX1, MAP2K3, PLCL1, TUBA1A, FHL5, PDCD4, MGST2, IGFBP3, RBP4, POLR2J, PHC3, IER2, DSTN, BTC, HIGD1A, TSPAN14, CALR, BCAP29, S100A16, PFKL, ADGRL2, ZNF292, GPC3, PARM1, CCT7, OLFML2A, ADAMTS2, TXNIP, SYNE2, EIF3K, GGT5, PFN1, SMTN, DENND2B, SSR2, CCDC3, CCNH, NR2F2, PGAM2, BLTP1, WTAP, NSL1, OTUD4, PCDH9, GCLM, PPM1L, MICALL2, PPDPF, ABI3BP, MYC, APOLD1, PLXND1, UQCRFS1, MPG, MAT2A, LUM, HSD17B12, SORBS3, GYPC, ISLR, FNIP1, FLNC, CBLN1, OSER1, GAS7, SRSF3, C1S, TSC22D2, RGS5, DGKH, NDUFA13, PGM5, ROCK1, PTK2, PROS1, GHITM, CCL19, DDX21, IL18, RPS4Y1, PKNOX1, ATP5MC1, ADAMTS10, VDAC2, RSF1, NAA10, ABCA6, BRK1, HSPA6, UQCRC1, COLEC10, PDGFRB, CCND2, PIP5K1B, FKBP1A, OS9, MPP7, LGR6, ABCC9, TIMP3, IRF2BP2, TNXB, LAMA4, FAM3C, ZSWIM6, CRISPLD2, SMARCB1, CLIC4, GEM, DES, CREB5, SORL1, ZNF385D, PLEKHG3, SH3PXD2B, RYBP, EDNRA, SKIL, PTH1R, FBXL3, INSIG1, MMP23B, RPS5, CREBRF, KCNAB1, LDB3, NDUFV1, NDUFB6, SLC8A1, RAD21, CHIC2, ZMIZ1, TSC22D1, STAT2, MICAL1, MRPS15, MTHFD2, HADHB, MSRB3, F2R, HNRNPA2B1, CKB, RPL11, KLF6, ATP13A3, MGLL, HGF, PALLD, SELENOM, C2, RPL4, TMSB4X, NNMT, TXN, EDIL3, MICOS10, ARHGEF9, NT5C3B, CREM, MAP3K7CL, SLC25A6, USP12, COPS6, BZW1, TPBG, CTSD, ARL2, PLS3, UTRN, GSTP1, ETFA, CSRNP1, LZTS1, RNF7, PABPC4, CYP4X1, RCBTB1, DDX3Y, CLEC3B, PTGIS, ZNF593, FAM13C, CDS2, TM4SF1, VAMP2, PTPRK, LIMS1, GDF2, ITIH5, FEM1C, THRAP3, MMP14, HMGA1, CRY1, SQSTM1, RPL28, COX6C, KDM5B, TFPI, ENG, LXN, ANGPT4, APOE, PDLIM1, TPCN1, STK17B, RAP1A, ARL6IP4, NCOR1, PTPRC, RPN2, SYNM, DENND3, PGM2, JADE1, TMEM176A, PRDM16, TRAM1, PRPF6, IFT81, ENO2, SLIT2, EEF1A1, EAPP, KCNA5, HTRA1, A4GALT, IMPDH2, PRDX3, MCL1, FAT1, RNF167, TTC1, TEAD1, SYNPO2, NPC2, TESC, ADAM17, TNFAIP6, SNAI2, EPC1, ENSA, NECTIN2, CITED2, ANGPT1, RMDN1, TOB2, SON, MYOZ1, NSD3, ATP5F1D, CAPZA2, NSMCE1, ARHGAP10, INMT, SPCS1, UQCR11, BHLHE40, SUSD5, SLC38A2, INF2, RASD1, SERPINB1, ZFP36L1, MAP2K7, CMTM3, COL18A1, TNFSF12, NIBAN1, ECRG4, ANO1, DTNA, CXCL12, RGS7BP, TMEM38B, TRANK1, OGN, NIPSNAP3A, NR3C1, MIF4GD, CCT2, MXRA8, STK38L, PSMD8, FOSL2, SYTL2, FLNA, CLSTN2, PTGS2, ZEB2, RAB7A, OSMR, SELENOP, SDF4, HLA-DPB1, MRTFB, DNAJA4, JUND, ZFAND2A, DNAJB9, NME2, CTSS, UBE2S, FLRT2, FXYD5, CDH13, AMOTL2, GJA1, GADD45G, ACTA2, CXCL3, RPS27, DPT, DCTN4, VIPR1, PGAM1, OSR1, MARCKSL1, SRGAP1, AK3, PRMT9, MAOB, SGCA, EFEMP1, MGST3, TRIB1, ACTB, LAMA3, SLC25A37, PTMA, SMIM10, NDUFA5, SULT1A1, RBM4, MASP1, MSC, FCGRT, DAPK1, HNRNPC, BNC2, MYL12B, HADH, MMP19, LCLAT1, STOM, IK, PLTP, CD74, RYR2, PLEKHG2, PAPSS2, MIS18BP1, CCL21, SERPINH1, ATP5PB, PCNP, LDB2, SPRYD3, DEPP1, ATP6V0C, CYP1B1, GNG5, TMEM131L, ZFHX3, SDC4, GNAS, TXNRD1, MAF1, PAG1, SFRP1, ADAP2, FGD4, DNAJA1, IFIT3, HNRNPL, ID3, ANGPTL6, IFITM2, SERPINE2, ITGB1, RIPOR3, SPRY1, KIF1C, REEP3, ARHGEF6, GUCY1A2, DLD, DUSP26, TMEM205, SERPINI1, PPP2CB, ACTN1, HLA-DPA1, KCTD12, ACTN4, LGI4, MT-CO1, PGM3, LAMB2, PSMB6, PCP4L1, CCL2, PSMB9, EMP1, GNG11, EIF2S2, CXCL14, ADCY5, EZR, PRMT1, TNFAIP8, RTL8C, ERN1, AGTR1, HES1, BMP1, EPAS1, FSTL1, LIMS2, ZNF331, PCDH1, CACYBP, SPON2, CD36, NRIP1, DPYSL3, NDN, UGDH, RRAGA, ZFAND1, ECM1, ROBO1, PXDN, PPP1CB, NDE1, EFHD1, MAF, ATP2B4, GOLIM4, HAS2, HNRNPH1, GBP2, SOCS3, ALDH1A1, TNFRSF21, PNKD, AKR1C1, TMOD1, NTRK3, CD302, DBH, CBX7, AOPEP, HDLBP, CD151, UBE2D2, CCDC80, LAP3, WTIP, EHD2, KIRREL1, CXCL8, COL3A1, RERGL, SRGN, AMPH, HSPB8, SPSB1, TSPAN2, CRIP1, TRPC6, MAFG, CDKN1C, FMC1, ARID5B, SCML1, MACF1, CLEC2B, RPL18A, STEAP4, TNFRSF11B, THBS2, RPS23, TIPARP, NAB1, LIMA1, ZNF580, SPARCL1, SRP14, LAMB1, CD81, FZD4, PTPN13, SLC25A4, PRNP, RNF180, COX7A2, RPS29, PLCXD3, HLA-B, NCOA7, MRPL24, VCAN, RAC2, JPH2, AFDN, CCDC47, TMEM141, REM1, CCN1, COL4A5, RPL37, S100A13, BANF1, GDI1, MT2A, ANXA2, BEX3, CAVIN3, LTAP1, OSTC, RALY, RNF145, PROCR, GADD45A, ATP1A2, PFN2, GUCY1A1, IQGAP1, FOS, DLC1, CCNL1, PDE4D, FMOD, NLGN4X, SSR3, PLPP3, SLC25A5, SMIM12, PPP1R12A, CEBPB, TOMM5, RPL22L1, RRBP1, C18orf32, ARPC5L, HES4, EMILIN1, P4HB, CD44, RNF149, ITGA9, SKP1, QSOX1, SORT1, CRTAP, ATP5F1A, KLHL24, RASSF3, EXD3, HSPA1B, MEF2C, S100A4, KLF5, PDGFRA, FRYL, COX7A1, CELF2, TMED5, PTGIR, CNN3, IMPA2, MARCKS, PODN, SUN2, SREK1, ALDOA, SMAD9, IRAG1, NDUFV2, NR4A2, IFITM3, CCNI, HBP1, FADS3, UACA, IDS, C1RL, ISYNA1, NET1, C1R, PLIN3, GPI, SNCG, RRAD, JAG1, FIBIN, LGALS3BP, CEP85L, GPRC5C, FKBP8, ALDH1A3, CCDC68, TMBIM6, FHL2, ADH1B, HMOX1, TLE5, DBNDD2, ARHGEF25, CCDC92, DGKG, ZBTB7C, LMNA, RPS15A, ARPC2, RAB2A, ABCA9, C8orf88, DAAM2, COL6A2, ABHD14B, B3GNT2, WNT6, UQCRC2, MPC1, MLF2, SFPQ, PKIG, ETF1, SYNGR2, TRIOBP, RBPMS2, ANGPT2, NFKBIZ, RPS28, AEBP1, SOX4, GAS6, SOX13, AGT, ENPEP, NDUFAB1, CRABP2, VEGFA, FRZB, HSPA9, KANK2, AOC3, ADGRF5, GRINA, NRIP2, RPS9, BAIAP2, GNG2, TAF15, PRRC2A, LOX, TTYH1, CHURC1, FMO2, SEPTIN4, PTN, HIC1, ATP5MJ, BGN, FABP4, HSPH1, PTX3, KTN1, CHLSN, CFI, EOGT, RGS16, OLFML3, APOA2, KRT8, ZNF10, ZBTB16, ABL2, PGF, THBD, CAMK2D, MED13L, ERO1B, NUDT22, CALD1, NASP, CD14, CCDC107, EIF4B, NHP2, PPP1R15B, IFITM1, MAP2, TINAGL1, PDIA6, S100A10, ATP5F1B, SPRY4, PCOLCE, EVL, A2M, IGF2, LTBP4, COL12A1, G0S2, NR4A3, SPON1, SMARCC2, GPBAR1, COXFA4L2, NOLC1, TPM3, PCSK7, NR2F1, SNX9, MTCL2, PPARG, ADD3, EPHA3, EXOC1, NBL1, ID2, MT1F, GLIS3, NDUFB10, PRMT2, CCDC71L, HRH2, LRRFIP1, SIPA1L2, RBPMS, AK1, POSTN, TERF2IP, MT-CO3, PEAK1, CCT5, PSAP, NR1H4, IGFBP2, FTH1, SEMA5B, APOL1, PLXDC1, ENAH, KIF5B, ADAMTS13, CCDC102B, EIF4A3, GJC1, PSME1, NXF1, IFI16, AKAP12, BCAM, KDELR2, TIMP1, ICAM1, RO60, BAG3, COL4A1, EBF1, HERPUD1, MDH2, AMIGO2, ESYT2, ICMT, JUP, HSPG2, TCP1, RAB11B, MAP1LC3B, NFATC2, ASPN, LDHB, LPP, FBN1, ANK3, ARHGAP17, GNB5, ADAMTS1, TNS2, ARID5A, RPLP0, KIF21A, MOB2, IGFBP7, CEMIP2, ALB, RFTN1, ANXA5, PPP1R7, COX7B, FOXS1, CDKN1B, SLC7A2, LRRFIP2, TBXA2R, USP2, SLC38A11, SP100, ZFYVE21, ASAH1, ITM2B, PLAC9, ALKBH7, PELI1, MT1X, ADIRF, NDFIP1, PTP4A3, PYCARD, ASAP1, UBL5, SPEN, CFL1, CPED1, TCEA1, EIF3L, TSHZ2, NDUFB7, PCBD1, POLR2K, NFE2L2, MAP1LC3A, C1QTNF1, PRKG1, RSU1, TAGLN, BRI3, HSP90B1, CRIP2, TNS1, ARF4, NID2, CTSC, NFKBIA, LGALSL, BCL6, PDZRN3, ITM2C, TMT1A, CCN2, EIF1, TUSC3, CTNNA3, RPS18, ENC1, MT-CYB, YBX3, TLE1, HSPA2, GJA4, APOA1, TLCD4, C7, LIF, UFM1, IFI6, MICAL2, NOTCH2, B2M, TGFBR3, FDFT1, CCND1, MICU3, TGFB1I1, SPHK1, SSTR2, NAA50, ARHGEF17, ELL2, PMAIP1, SGK1, RSRC2, DRAP1, ELOB, DSEL, RAPGEF5, IFRD1, UQCRH, ZNF703, OAF, ARHGEF7, LDOC1, TIMP2, PAWR, SH3BGRL, C1QA, OTUB1, RPL3, SSBP1, RCAN2, SRSF5, IFNGR1, APOC3, CLDN11, HCLS1, CNN1, IL6ST, EIF4A1, CARD16, S1PR3, ZNF638, LTBP3, FBLIM1, CSRP2, NES, NOL3, PLEC, TES, BMERB1, PDPN, SOD2, UBE2B, NPNT, RASA4, TCF21, RGMA, DDR2, BTG3, CHMP4A, ADCY3, MT-ND4L, SOX5, TSPAN4, ST3GAL1, FABP5, SDCBP, FGF7, TCIM, FGL2, MYO1B, ID1, MYOCD, VPS28, PDLIM4, MRPL18, FOSB, PTGDS, OAZ2, PYURF, SLCO3A1, RABGAP1, CAT, DDX5, LURAP1L, FKBP5, PLP2, CDV3, TRMT112, C3, SMC6, SLC29A1, NFIA, ATP1B2, TPM1, HSPA4, FHL1, WIPF1, ZFAND5, UBXN1, UGGT2, SEC61B, AMD1, TLN1, VCL, PLEKHO1, ERRFI1, ADAMTS9, CASC3, GLDN, PHLDA2, TPPP3, MRPL33, MEST, H2AC6, PRICKLE1, DYNLT3, NDUFB9, HSPE1, CDH6, PPP2R1A, CLIC2, UGCG, HNMT, TRIM22, SUN1, RB1CC1, MFSD1, NOP58, SPTY2D1, NDUFA12, RAD50, ZEB1, SMOC2, MAOA, EPN2, TAGLN2, KLF9, CYSTM1, HIGD1B, EDNRB, ANTXR1, HSPB1, SAMHD1, RAB6A, OGA, COL1A1, PYGB, CIB1, RPS15, KIAA0040, LAMA5, TUBB4B, TIMMDC1, FOXP1, BTG1, TMEM51, TGIF1, JAK1, MRGPRF, KCNE4, RTN4, LBH, PPP1R12B, PDLIM5, CEBPD, DOK5, PSMD4, RHOB, RPS19, COL1A2, FRY, PRPSAP1, MYL6, MYDGF, PBXIP1, HSPB7, HNRNPAB, CAV1, CSPG4, PIM3, HLA-DRB1, GRK5, SURF4, HLA-DMA, UQCRB, FCHSD2, MYLIP, ACSL4, EGFL6, NABP1, LASP1, HRC, ANAPC11, LITAF, CD82, CASQ2, RAD51C, HCFC1, RPL32, MOCS1, ANXA1, RGS10, VMP1, NCKIPSD, KRT18, HSDL2, PEA15, CTSF, HLA-F, SELENOW, SH3D19, EFEMP2, TSPAN3, AP2M1, TAX1BP1, XBP1, PLAAT4, PIM1, RNH1, WFDC1, GRN, GSTM1, PRKCSH, KCNMA1, IFI27, DGKD, MRPS18C, SMARCD3, EHBP1, OSBPL9, RASL12, DMPK, RASAL2, DCTN2, BST2, ZNF664, UNC45A, ECE1, AHSA1, PTP4A1, RBMS3, RPL36, LTBP2, MT1G, CAVIN1, TPT1, CDC42EP3, MAP4K4, AKAP1, PRELP, GTF2B, PEBP1, APOB, PLSCR1, RERG, ITIH3, DDOST, MYO1D, MYH9, CD63, LIFR, C5orf24, SLIRP, RNF152, TUBB6, SMDT1, RAP2A, HHIP, NT5DC2, UFD1, LCP2, ST6GALNAC6, BNIP3L, ORAI3, SNTA1, NOP16, HLA-A, ADH1C, COX5B, WDFY2, IL6, KCNK17, DBI, JUN, ENTPD1, DPYSL2, NAP1L1, PLD3, PLCE1, TNFAIP3, UBE2V2, HSP90AB1, TWSG1, ZC3HAV1, MRPL13, PLXDC2, NEU1, HCFC1R1, RPL13A, COL14A1, BDKRB1, CRYAB, LRAT, SERPINA1, STIP1, HMCN1, CD9, IL1R1, RUNX1, ARHGAP15, PSME2, FAM162B, HSD11B1, VIRMA, SLC1A5, H1-0, CD59, ABHD2, KITLG, RPS7, SRP9, RPLP2, BICC1, LMCD1, OLFML1, LMOD1, MUSTN1, UBA2, SPOP, RNF130, ADAMTSL2, PDK4, MDK, STRAP, CHCHD10, HEY2, ADISSP, NUDT4, DAB2, AKAP6, ENY2, CTNNAL1, FLNB, SIVA1, ANGPTL2, TTR, UBE2L6, PCDH18, COX8A, PAMR1, SLC16A1, SGCD, CLEC11A, RPL13, PEG10, GNB2, MAFF, RCN3, SSBP2, UAP1, SBSPON, KRAS, WLS, FBLN1, F3, PPFIBP2, NOP53, SMIM30, ETV1, CACNA1C, ELN, VPS45, RSPO3, TOP1, TNFRSF12A, EMP3, DDAH2, CX3CL1, KMT2E, CPQ, PRSS23, ATP1A1, COTL1, NMRK2, EPS8, JUNB, CKMT2, TMEM98, TCEAL9, FKBP10, NDUFS8, TBX2, TMEM184B, MRPL20, SORBS2, COX20, SNAPIN, EPB41L2, ADI1, GAPDH, MAP3K8, VCAM1, UQCRQ, PPP1R1A, CYC1, DUSP5, TMEM176B, MAML2, IRF1, CCBE1, PHLDA1, GBP4, DDX3X, AAMP, GPR4, EID1, DOCK6, ATP6V1E1, PIK3R1, KIF2A, SRPX, DCLK1, SPARC, MYADM, CLU, TNFRSF1A, RASSF1, PDZRN4, OR51E1, ANXA6, CAP1, ZFP36, SH3BGRL3, UBB, SOD3, PEMT, CYP7B1, HYI, TWIST2, CAMK2N1, IFI27L2, JMJD1C, SPECC1, ECH1, SNRPB, HAS1, ATP5MC2, PPP1R14A, VEZF1, LHFPL6, RPL39, FRMD4A, MCAM, TMEM47, FSTL3, CCDC85B, HNRNPUL1, HEG1, TP53I11, MBP, NDUFS5, NTRK2, MBNL1, NFASC, SERP1, PDE4C, VSTM4, NCKAP1, RPL12, FKBP11, CDK2AP2, HLA-DRB5, MT1M, C1QTNF2, GUCY1B1, NGF, KDELR1, BTG2, CTSK, CYB5A, SEPTIN7, NDUFS2, SORBS1, NDUFB1, FAM120AOS, GPNMB, CSRP1, RORA, KLF10, REL, TNC, FRMD3, CRIM1, GYG1, MAPK6, MIMS2, MAPRE2, TXNL4A, MYH10, NUMA1, DUSP6, CTSL, HLA-E, FAM162A, ACTG2, COX4I2, SULF1, ARMCX2, USP53, CPE, NDUFB4, PDIA3, SEPTIN11, FBLN2, MSN, MYL9, ABHD12, PLAGL1, EIF2S3, RHOC, LTBP1, PSMC5, PDLIM2, TSPO, ANGPTL4, FOSL1, AP3M2, CHORDC1, SLC2A3, NBEAL1, WFDC2, CST3, P4HA1, EML4, ACO2, GFPT2, ZFPM2, GLIPR1, TOB1, CACNA1H, RSBN1L, PRRT2, YES1, CXCL2, FTL, RPS24, HIP1, KLHL23, NTN4, PDE4DIP, ID4, RND3, MORF4L2, TCEAL7, FRK, COX14, FEZ1, SNRK, ANXA11, SERPINE1
Column: 41467_2022_34606_MOESM10_ESM.xlsx-Sheet1-Supplementary_Data_8_Differentially_expressed_genes_of_the_clusters_identified_from_1_136_liver_mesenchymal_cells
Caption: paid close attention to cholangiocytes. Clustering analysis of 5′-scRNA-seq data revealed that cholangiocytes formed **8**  Supplementary Data 8

Paper: PMC9911648
